Gene lists read by software from the paper's tables and supplementary files (Rummagene). Names were converted to human gene symbols, whatever the organism studied; row order is not kept.

Genes (172): ABCA9 ACTA2 ADAMTS12 AGRN AGTR1 AHR ANGPTL1 ANK2 ANK3 ANKRD50 ANTXR1 ARHGAP15 ARHGAP28 ARHGAP30 ARHGAP5 ASS1 BCL6 BEX1 BEX2 BICC1 BMPR1B C1QTNF3 CAP2 CAPN3 CCNB1IP1 CCR1 CD34 CDH13 CDKN1A CGNL1 CLEC2D CLEC5A CNTFR COL12A1 COL14A1 COL15A1 COL3A1 COL4A1 COL4A2 COL5A1 COL6A1 COL6A2 CPA3 CRABP1 CSRP2 CTHRC1 DACT1 DBN1 DCLK1 DDAH2 DLC1 DMD DNM1 DPT DSEL DTNA DYRK3 EBF2 EEIG2 EMP1 ENAH EPHA3 ERICH1 EVI2B EYA1 FABP5 FAR2 FAT4 FBLN5 FBN1 FILIP1L FRMD6 FSCN1 GJC1 GPC4 GPM6B GPR65 H2AX H2BC14 HLA-DRA HOMER1 HSPB8 IGDCC4 IGF1 IGFBP3 IL10RA IL7R ITGB1 ITGB2 LAMA4 LAMB1 LAMC1 LGALS1 LHFPL2 LMNA LOX LOXL1 LRRC15 LRRC17 LRRC2 LRRC39 LRRN1 LY86 MAP2 MATN2 MCAM MCTP1 MEST MGST1 MLIP MPDZ MPZL1 MYOZ2 NCAM1 NCF4 NCKAP1L NCS1 NEXN NFIB NID1 NID2 PAMR1 PAPPA2 PARM1 PDK1 PHLDB2 PIK3CG PIWIL2 PKD2 PLAT PLCB2 PLEC PLEK PLXNC1 POPDC3 POSTN PPARGC1A PRKAA2 PRTFDC1 PTN PTPN22 RAB15 ROR1 RRAD S100A10 SELPLG SEMA3A SEMA3C SEMA6A SFRP2 SGCA SGCB SGCG SLC14A1 SLC16A2 SLC38A5 SLC8A1 SPATS2L SPRY1 SULF2 TAGLN TBX15 TGFBI THBS3 TNFAIP6 TPPP3 TSHZ2 TUBB2B UNC5C VCAN VGLL3 YPEL4
Column: peerj-07-7024-s001.docx-0-Gene_symbol
Caption: an overlap of 174 age-related OA genes, including 33 upregulated and 141 downregulated genes (**Table S1**)  DEGs identified in the OA and aging groups  Click here for additional data file

Paper: PMC6544125
